Source: Rummagene, which extracts columns of genes from supplementary tables. Genes are given as human symbols even where the study used another organism, and not in the table's order.

Genes (103): SIGLEC8, SCCPDH, CCL4, NFIA, ASTN2, GPR34, P2RY12, MRC2, FHIT, TAL1, SCN1B, PLXDC2, TSPAN7, ST3GAL6, PHYHD1, DST, CTSD, OLFML3, SPRY1, NAV3, CRYBB1, PHACTR1, FAM149A, DNAJA4, A2M, ABCC9, C2, MEF2C, CD9, ASPH, SALL1, AIF1, SUSD3, DYRK4, MAGED1, KLF2, OLFML2B, PDE3B, ARGLU1, GEM, TMEM119, RGL3, KHDRBS3, SLC1A3, FAM135A, XRCC5, ARHGAP17, SLC2A5, PGCKA1, SPNS2, GPR84, CTSF, ADAM28, MAGED2, BIN1, CST3, CHST11, PROS1, OTUD1, APPL2, TNF, MAGEH1, MLXIPL, SIPA1L2, RAB34, NICOL1, CD81, SCOC, PAG1, TSC22D2, RHOB, SORT1, ITGAM, RASGRP3, SYNGR1, GFOD2, KCNMA1, ABHD3, HEXB, IFFO1, ADORA3, ANKRD44, DDAH2, BHLHE41, TIAM1, CKB, CD37, GLUL, ARSB, TLN2, CDH23, SERPINE1, ACY3, ADRB2, TSC22D3, PDGFB, JAM2, TCEAL1, GPR155, DNAJB4, FKBP14, TMEM63A, LDHB
Column: oncotarget-10-3129-s002.doc-0-Microglia
Caption: from all available human GBM single-cell RNA sequencing studies as of June 18, 2018 (**Supplementary Table 3**)

Genes (152): COQ10B, TGFBI, CXCL16, MTSS1, AOAH, JAK2, PRKCH, HLA-DRB5, CYTH1, S100A8, CLEC9A, AP2A2, METRNL, LRRC8C, CD300C, CSF2RB, KYNU, CDK2AP2, GPR132, RELL1, SELL, PLA2G7, ARG2, DSE, MS4A6A, DOK3, MAP4K1, TEP1, MS4A7, RIN3, MALT1, ISY1, HLA-DQA1, PILRB, ST8SIA4, BHLHE40, PDE8A, HPCAL1, MXD1, CXCR4, TIPARP, CD93, FGR, CWC25, ADAMTSL4, IQGAP1, NUP98, TMEM123, MNDA, ESYT1, EVI2B, FOSL2, SH3BGRL, NR4A3, NFKBIE, MRTFA, CCR1, STOM, TFEC, VOPP1, TNFAIP2, PRDM1, APH1B, MAPKAPK3, SYTL3, PMAIP1, CCL22, PDGFC, IL1RN, IRS2, RBMS1, SLC66A2, ATP8B4, PDE4B, RGS1, KLRD1, PLBD1, GPR65, RGS18, VPS37B, NET1, CREM, HLA-DMB, FEM1C, UNC119, S100A11, ANXA11, PMVK, CLEC4A, NR4A2, CD40, SYNGR2, SLC66A3, MYOF, IL10, SIK1, GYPC, CYTIP, PLEKHM1, NCOA7, GAB3, ARHGAP15, THBD, BEX4, STK17B, TNFSF13, MEFV, TINF2, GSN, ZC3H12D, OSBPL3, ALPK1, SPTY2D1, FPR3, CARD11, CCDC125, S100A9, CD74, PIM1, RUNX2, MTHFR, EMB, CRIP1, CYP27A1, FAS, FXYD5, DCK, TLR5, CIB1, PTPN7, ITGA4, DNASE1L1, SIRPB1, RASGRP4, ANXA1, CYBB, CTDSP1, ST3GAL1, DEPTOR, PLAC8, TREM1, LYZ, IFITM2, CIITA, SPINT2, NFIL3, PLXND1, PLTP, CD14, SERPINB9, SAMHD1, CYRIA
Column: oncotarget-10-3129-s002.doc-1-Macrophage
Caption: from all available human GBM single-cell RNA sequencing studies as of June 18, 2018 (**Supplementary Table 3**)

Genes (21): HNRNPH1, DDX17, GLIPR1L2, ORC4, ODF2L, SPC25, ABCC9, TSPAN7, C6orf62, SHISA9, CKB, TRA2A, SRRM2, RIN2, NFIA, TMEM212, OPHN1, ASTN2, MAGEH1, L2HGDH, JAM2
Column: oncotarget-10-3129-s003.doc-0-2000-2018_QIAGEN_All_rights_reserved; oncotarget-10-3129-s003.doc-0-1
Caption: treated IDH-MUT GBM were highly enriched for microglia and/or macrophage genes (Figure 6D and **Supplementary Table 4**)

Genes (19): EEF1A1, RPS4X, RPLP0, RPL23, RPL19, RPL9, PPA1, RPS3A, BEX4, TMEM123, EEF1G, RPL10, RPLP1, RPS23, RPS3, RPSA, RPL7A, RPL5, RPS27A
Column: oncotarget-10-3129-s003.doc-1-2000-2018_QIAGEN_All_rights_reserved; oncotarget-10-3129-s003.doc-1-1
Caption: treated IDH-MUT GBM were highly enriched for microglia and/or macrophage genes (Figure 6D and **Supplementary Table 4**)

Genes (26): OPHN1, MARCKS, SHISA9, UGT8, TRA2A, CKB, ASTN1, RPS4Y1, DIP2B, ELAVL4, CTTNBP2, SRRM2, RIN2, GPR37L1, TSPAN7, SRSF6, MTPAP, CHD7, SGCB, HNRNPH1, MAML2, VIPR2, ZNF248, PTK2, ABCC9, GPM6A
Column: oncotarget-10-3129-s003.doc-2-2000-2018_QIAGEN_All_rights_reserved
Caption: treated IDH-MUT GBM were highly enriched for microglia and/or macrophage genes (Figure 6D and **Supplementary Table 4**)

Genes (27): SRRM2, RIN2, HNRNPH1, MAML2, ELAVL4, PTK2, CTTNBP2, CHD7, GPR37L1, SHISA9, RPS4Y1, CKB, SGCB, DIP2B, UGT8, TRA2A, TSPAN7, VIPR2, ABCC9, OPHN1, SRSF6, GPM6A, ASTN1, MARCKS, NBPF11, ZNF248, MTPAP
Column: oncotarget-10-3129-s003.doc-2-1
Caption: treated IDH-MUT GBM were highly enriched for microglia and/or macrophage genes (Figure 6D and **Supplementary Table 4**)

Genes (59): RGS1, TREM1, CALHM6, HLA-C, TNFSF13, S100A11, HLA-B, NR4A2, FXYD5, ANXA11, RPS18, MS4A6A, MNDA, RNASE2, FCER1G, ACSL1, HLA-DRB5, SERPINB9, FTH1, GSTO1, PLAUR, GYPC, HLA-DQA1, DOK3, ANXA1, S100A8, CD163, HLA-DRA, SERPINA1, C1orf162, HLA-DPB1, CRIP1, SYNGR2, MS4A4A, CXCL16, FCGBP, HAMP, TYMP, CD14, COTL1, IFITM2, PLEK, LITAF, RAB20, GSN, TGFBI, METRNL, HLA-DQB1, BCL2A1, CD74, MS4A7, SPINT2, VAMP8, NPC2, TSPO, IFI30, S100A9, IL1RN, HLA-DRB1
Column: oncotarget-10-3129-s003.doc-3-2000-2018_QIAGEN_All_rights_reserved
Caption: treated IDH-MUT GBM were highly enriched for microglia and/or macrophage genes (Figure 6D and **Supplementary Table 4**)

Genes (61): METRNL, RNASE2, HLA-DPB1, HLA-DRA, SERPINB9, FCER1G, CD163, HAMP, RAB20, S100A11, NR4A2, HLA-DQA1, LITAF, BCL2A1, IFI30, HLA-C, S100A8, TNFSF13, FXYD5, GYPC, HLA-DQB1, S100A9, TMSB4X, TREM1, FCGBP, NPC2, TYMP, RGS1, PLAUR, TGFBI, MS4A6A, CRIP1, TSPO, SERPINA1, ACSL1, HLA-DRB5, DOK3, CALHM6, FTH1, CD14, C1orf162, SPINT2, FCGR3A, HLA-DRB1, GSN, MNDA, CD74, MS4A4A, IL1RN, GSTO1, RPS18, VAMP8, CXCL16, MS4A7, COTL1, HLA-B, PLEK, ANXA1, IFITM2, SYNGR2, ANXA11
Column: oncotarget-10-3129-s003.doc-3-1
Caption: treated IDH-MUT GBM were highly enriched for microglia and/or macrophage genes (Figure 6D and **Supplementary Table 4**)

Genes (178): IBSP, HLA-DQB1, MGST2, FBP1, CYBA, IL1RN, APOC1, FCER1G, HBEGF, IL1B, RNASE2, DUSP23, CD86, LTBR, NOP10, PLIN2, FCGBP, FPR1, HAMP, RNASE1, RGS19, CTSD, SPI1, CPVL, G0S2, MS4A6A, ALOX5, CTSL, SYNGR2, SLC15A3, PLAUR, ARPC1B, ANXA2, IL18, NCF1, ARHGAP9, CRIP1, AVPI1, COX6B1, C1orf162, HLA-DPB1, TLR2, CLIC1, ENG, SERPINA1, PFN1, CTSC, ZNF331, C1QC, CD4, HLA-DRB1, PYCARD, RNASE6, LSP1, NPC2, HMOX1, VMO1, DOK3, GNAI2, FERMT3, GRN, STXBP2, LYN, HCST, TNFRSF1B, OSTF1, GRB2, ST14, RNF149, STAB1, GAS6, GSTO1, TNFSF13, METRNL, C1QB, CD14, LAIR1, S100A6, ANXA11, CKLF, TGFBI, COX14, CD81, CTSH, CD74, S100A4, VIM, SPINT2, SASH3, HLA-DMA, IFITM2, ATP5ME, CLEC5A, FABP5, FCGR2A, RGCC, VSIG4, NCF4, AIF1, TBXAS1, SH2B3, AKAP13, SLC25A19, MYL6, CD63, TSPO, IFI30, ATP5F1E, CD300A, ITGB2, LGALS1, SLC16A3, THEMIS2, PRR13, CTSS, TK1, SCIN, S100A11, TREM1, ACSL1, HLA-DRB5, CMTM7, TCIRG1, TYROBP, GMFG, LITAF, SLC11A1, CALHM6, BST2, MYL12A, CD163, SAP30, SH3BGRL3, MNDA, S100A9, RAB20, UCP2, LY96, PARVG, ALOX5AP, ARHGAP4, NINJ1, MS4A7, LGMN, HLA-DRA, MSR1, BCL2A1, HCK, TPM3, C1orf54, PLEK, HLA-DQA1, HCLS1, C1QA, MPP1, SIGLEC10, GPR183, S100A8, MS4A4A, CORO1A, SAMSN1, ANXA1, MFSD1, RAC2, FXYD5, MYO1F, CAPG, COTL1, SERPINB1, TIMP1, S100A10, MAFB, TMC6, EFHD2, TYMP, VAMP8, SLA, SLC31A2
Column: oncotarget-10-3129-s003.doc-4-2000-2018_QIAGEN_All_rights_reserved
Caption: treated IDH-MUT GBM were highly enriched for microglia and/or macrophage genes (Figure 6D and **Supplementary Table 4**)

Genes (181): RNASE6, SERPINA1, GNAI2, HCST, CKLF, SLC25A19, IBSP, SERPINB1, CORO1A, SLC16A3, DUSP23, FPR1, STXBP2, RNASE2, ANXA11, ATP5ME, S100A8, HLA-DMA, PFN1, HCLS1, MAFB, SLC11A1, NCF4, C1orf54, RGS19, TMSB4X, ACSL1, EFHD2, TCIRG1, MGST2, OSTF1, ENG, CMTM7, GRN, MYL6, AIF1, SPI1, STAB1, METRNL, CPVL, CD163, UCP2, SPINT2, APOC1, CLEC5A, SCIN, SH2B3, HLA-DQA1, SAP30, C1orf162, IL18, TLR2, SAMSN1, CD81, COTL1, TNFSF13, PLIN2, ARHGAP4, DOK3, VIM, FCGR2A, COX6B1, LAIR1, TSPO, FERMT3, LY96, ALOX5AP, LITAF, MPP1, NPC2, S100A4, ZNF331, CTSD, RAC2, BST2, THEMIS2, NOP10, C1QB, IFI30, PYCARD, C1QA, S100A10, COX14, GRB2, CD300A, HLA-DPB1, MS4A4A, GSTO1, CTSS, TNFRSF1B, VAMP8, G0S2, SLC15A3, FCER1G, NINJ1, CTSH, SLA, TBXAS1, CTSL, SIGLEC10, AVPI1, PLAUR, GPR183, RGCC, NCF1, CTSC, CALM3, PRR13, TPM3, BCL2A1, MYL12A, CYBA, MS4A7, VMO1, LGALS1, RNASE1, FCGR3A, IL1B, TMC6, S100A9, TYROBP, IFITM2, MFSD1, ST14, SYNGR2, IL1RN, HLA-DRA, MNDA, TIMP1, ANXA1, HLA-DRB1, GAS6, CALHM6, ARHGAP9, AKAP13, LTBR, FCGBP, LYN, ANXA2, SASH3, FBP1, CD86, S100A11, LSP1, FXYD5, S100A6, PLEK, CLIC1, HLA-DRB5, CD63, HLA-DQB1, TYMP, GMFG, ALOX5, MYO1F, HCK, ARPC1B, LGMN, CRIP1, ATP5F1E, TGFBI, SLC31A2, CD4, ITGB2, RAB20, HMOX1, C1QC, HBEGF, CD74, RNF149, CAPG, TREM1, FABP5, PARVG, HAMP, VSIG4, CD14, TK1, SH3BGRL3, MS4A6A, MSR1
Column: oncotarget-10-3129-s003.doc-4-1
Caption: treated IDH-MUT GBM were highly enriched for microglia and/or macrophage genes (Figure 6D and **Supplementary Table 4**)

Genes (59): TMEM212, ORC4, GPR84, BHLHE41, ITM2B, ADRB2, CD37, CCL5, C2, ENTPD1, ADAM28, P2RY13, TSC22D2, AIF1, GPR34, IL6ST, DAGLB, BIN1, SIGLEC8, SUSD3, ITGAM, ITGAX, EGR3, OLFML3, CX3CR1, SLC1A3, ST6GAL1, C6orf62, TNF, ADORA3, ANKRD44, SELPLG, MEF2C, CH25H, TMEM119, DOCK8, SFMBT2, SRGAP2, DDX5, CCL4, PDK4, FMNL3, IFNGR1, DHRS9, TSC22D3, P2RY12, PLXDC2, SORL1, ASTN2, SHTN1, CD84, PDGFB, A2M, FGD2, SHISA9, SH3TC1, CSF1R, ACY3, SLC2A5
Column: oncotarget-10-3129-s003.doc-5-2000-2018_QIAGEN_All_rights_reserved; oncotarget-10-3129-s003.doc-5-1
Caption: treated IDH-MUT GBM were highly enriched for microglia and/or macrophage genes (Figure 6D and **Supplementary Table 4**)

Genes (93): CD300C, RPL5, AOAH, CYBB, RPL10, STOM, HLA-DPA1, C1orf162, RPS27A, GPR84, F13A1, HLA-DRB5, HLA-DQB1, NPC2, ADGRE2, HLA-DMB, CALHM6, SOD2, SYNGR2, ATP8B4, HLA-DRB1, RAB20, RGS1, TMEM176B, ARHGAP15, MS4A6A, TREM1, NR4A2, GSN, VAMP8, EEF1G, ACSL1, PLAUR, FCGBP, FCER1G, SYTL3, CXCL16, HLA-DPB1, RPL23, EVI2B, RPS3A, MS4A7, EEF1A1, SERPINA1, PRDM1, HLA-DRA, RPS23, IFITM2, MAPKAPK3, HLA-C, PLAC8, DUSP2, CD74, CXCR4, IFI30, SELL, DOK3, FGR, BCL2A1, TYMP, SAMHD1, SLC7A5, PLBD1, CD14, HLA-DQA2, LYZ, ANXA11, CD163, MTHFD2, SPINT2, ST8SIA4, PLTP, RPS4X, RPL9, PTPN1, HLA-DQA1, SERPINB9, THBD, FXYD5, PRKCH, CCR1, GYPC, EMB, RIN3, RPLP1, TNFSF13, HLA-B, MS4A4A, TPT1, RPS3, PLEK, NUP98, RPSA
Column: oncotarget-10-3129-s003.doc-6-2000-2018_QIAGEN_All_rights_reserved
Caption: treated IDH-MUT GBM were highly enriched for microglia and/or macrophage genes (Figure 6D and **Supplementary Table 4**)

Genes (95): FGR, CD14, STOM, TNFSF13, RPL9, CD74, CCR1, PLTP, CXCL16, EVI2B, ADGRE2, SELL, LYZ, AOAH, GPR84, MAPKAPK3, EEF1G, CXCR4, NR4A2, HLA-DPA1, MS4A4A, HLA-B, RPL5, CD163, PLEK, TPT1, SYNGR2, FCGR3A, HLA-DRB5, NUP98, SIK1, THBD, CD300C, SOD2, SERPINA1, ARHGAP15, TREM1, DUSP2, RPL23, RIN3, SERPINB9, MTHFD2, HLA-DPB1, MS4A7, F13A1, RPS3, SYTL3, HLA-DRB1, SPINT2, CYBB, HLA-DQA1, RPS27A, IFITM2, PLBD1, IFI30, GSN, ATP8B4, PTPN1, FCER1G, HLA-DRA, RPS3A, FXYD5, ANXA11, TYMP, EEF1A1, ACSL1, MS4A6A, PRKCH, RPS4X, C1orf162, PRDM1, RPS23, HLA-DQA2, HLA-DMB, BCL2A1, RPLP1, TMEM176B, GYPC, RGS1, SAMHD1, RPSA, HLA-DQB1, RAB20, VAMP8, PLAC8, SLC7A5, PLAUR, CALHM6, RPL10, ST8SIA4, HLA-C, NPC2, FCGBP, EMB, DOK3
Column: oncotarget-10-3129-s003.doc-6-1
Caption: treated IDH-MUT GBM were highly enriched for microglia and/or macrophage genes (Figure 6D and **Supplementary Table 4**)

Genes (88): VASH1, CCL3L3, ADORA3, ADAM28, DOCK8, SFMBT2, ITGAX, FGD2, BTG2, SORL1, FOSB, MEF2C, IL1A, TREM2, TSC22D3, GPR34, HLA-C, APBB1IP, SRGAP2, HK2, GAL3ST4, DDX5, GYPC, IRF8, SEMA4D, ADRB2, P2RY13, TNF, CSF1R, SLC25A37, P2RY12, RGS10, PLD4, TSC22D2, DAGLB, CCR1, BLNK, SGK1, CH25H, B4GALT1, RGS1, IFNGR1, CX3CR1, ITM2B, DHRS9, ARHGAP25, WASF2, ACY3, FMNL3, SLC1A3, CCL4, BIN2, IL1B, SIGLEC8, ANKRD44, CPED1, CCL3, SHISA9, B3GNT5, MKNK1, IL6ST, ENTPD1, CD84, MEF2A, A2M, LPAR5, SPHK1, SKIL, SMAP2, DUSP1, PDK4, SHTN1, PLVAP, CD68, CD83, BHLHE41, BIN1, ARRDC2, NR4A1, HLA-B, SELPLG, CCL5, USP4, SPTLC2, NLRP3, TMEM156, EGR3, PADI2
Column: oncotarget-10-3129-s003.doc-7-2000-2018_QIAGEN_All_rights_reserved; oncotarget-10-3129-s003.doc-7-1
Caption: treated IDH-MUT GBM were highly enriched for microglia and/or macrophage genes (Figure 6D and **Supplementary Table 4**)

Genes (275): OSM, MOB1A, RGS19, C5AR1, SELL, RASGEF1B, RB1, MTCH1, VAMP8, SP110, FLII, ARPC1B, NUDT16, ETV3, ALOX5AP, DENND3, FERMT3, EIF2S3, PIK3AP1, FGL2, ADA2, MANBA, ITGB2, DUSP2, SASH3, FGD4, TYMP, HLA-DRB5, RASSF5, GPRIN3, SERPINB1, GADD45B, HLA-DQA1, MAN2B1, EIF3L, DOCK2, HCK, TMCC3, TNFRSF1B, SKAP2, MAP2K3, TMBIM1, LRRFIP1, CD33, NCOA4, ALOX15B, TREM1, SP100, OSTF1, MSN, ACTR2, EMB, ACSL1, PPP1R3B, F13A1, C1QA, CYBB, PLBD1, SYNGR2, GGTA1, C1QC, TBXAS1, NABP1, TRPM2, MTHFD2, RPL22, TYROBP, CPM, AIF1, STING1, SYTL3, BST2, PYCARD, SCIN, CD55, THBD, NPC2, TNFAIP3, ICAM1, TMEM109, TNFSF13, CD300C, CTSH, HLA-DRA, FPR1, HLA-DOA, IGFLR1, SAMHD1, ZC3H12A, EBI3, LTBR, STOM, IFITM2, RBM47, SIGLEC10, ADGRE2, CTSS, TMEM176B, MGAT1, CD14, VAMP3, FLI1, PFKFB3, JAK3, CYTH4, ABHD16A, SOD2, MAPKAPK3, SYAP1, NFKBIZ, TLR2, RHOG, STX11, SLA, SCPEP1, ITPRIP, MS4A4A, FGR, APOC1, LST1, NCF4, ROCK1, HLA-DPB1, HLA-DRB1, FCER1G, FCGBP, LY96, GRB2, CMTM6, RHOH, ARHGAP18, STXBP2, VSIG4, HCLS1, RBM3, IL10RA, MPP1, HLA-DMA, SEC14L1, HLA-E, CYBA, RPSA, HMOX1, SPHK1, TCIRG1, LAIR1, RAB20, HSD17B11, EIF4B, EIF3A, SIRPA, CD164, BCL2A1, MYL12A, GPR183, CD300A, PLIN2, ETS2, AOAH, STK10, UNC93B1, CD74, CXCR4, PSTPIP2, EEF1G, PLTP, CYRIB, GAA, RGS2, LYN, HLA-F, LRRC25, CLIC1, CPVL, ARHGAP4, ARHGAP9, PIK3IP1, ENG, CCR1, HACD4, SIGLEC9, RCSD1, ANKRD22, LGMN, NINJ1, MS4A6A, SLC16A3, TAPBP, MS4A7, ALOX5, HLA-DPA1, SLC11A1, LPXN, PAPOLG, THEMIS2, GPR84, CORO1A, FCGR2A, UCP2, MFSD1, PLEK, CD58, FXYD5, CD86, HK1, PARVG, GRN, ZNF331, AKAP13, CD4, IL1B, RNF149, GPSM3, NCKAP1L, SERPINA1, C2, CTSC, LILRB1, CCRL2, HLA-DMB, C1QB, SAMSN1, LIPA, PPP1R15A, HLA-DQB1, CALHM6, RNASE6, CTSL, TM9SF2, SLC25A3, KLHL6, PLAUR, CSGALNACT1, LYZ, TAGAP, PILRA, SPINT2, TUBB, TMEM176A, PLAC8, ABL2, DOK3, CD163, NUP98, RNF144B, RNF130, IFI30, C1orf162, MGST2, GNA13, KLF4, REL, RIN3, PPARD, PTGER4, SLC29A1, NAGA, MAGT1, RPL28, MAFB, IL18, CMKLR1, MSR1, ANXA11, STAT6, CMTM7, HCST, STAB1, MYO1F, SLC31A2, RPS4X, SLC7A5, ACTR3, PTPN1, SCIMP
Column: oncotarget-10-3129-s003.doc-8-2000-2018_QIAGEN_All_rights_reserved
Caption: treated IDH-MUT GBM were highly enriched for microglia and/or macrophage genes (Figure 6D and **Supplementary Table 4**)

Genes (278): FGR, EEF1G, FGL2, STAB1, STK10, PIK3IP1, RGS19, SPHK1, ZNF331, ITGB2, GNA13, TMEM176A, TYROBP, ETS2, CTSH, APOC1, RHOG, FXYD5, MYL12A, PTGER4, ALOX5AP, SERPINB1, CYBB, MFSD1, LIPA, ARHGAP4, EIF3A, RNF149, HLA-DPA1, GRB2, RASSF5, CLIC1, TLR2, DOK3, HLA-DRB1, UCP2, PLBD1, LGMN, HLA-DRB5, HLA-F, GADD45B, SYTL3, CD86, FLI1, HLA-DQB1, HLA-DQA1, ACTR3, ACSL1, C1QC, GRN, ADGRE2, FERMT3, MGAT1, UNC93B1, MTCH1, PPP1R3B, CD33, SOD2, NAGA, KLHL6, GGTA1, PPP1R15A, OSTF1, FCER1G, SP110, GPR84, SLA, GAA, DOCK2, EBI3, TMCC3, RPSA, ARHGAP18, HCLS1, SLC29A1, ANXA11, VSIG4, BST2, ENG, RBM47, TNFAIP3, C1orf162, HLA-DRA, ITPRIP, TBXAS1, FGD4, STXBP2, MYO1F, MS4A4A, CYBA, SIGLEC10, C2, CTSL, ALOX15B, SYNGR2, SIRPA, RPL28, FPR1, AIF1, TRPM2, TMBIM1, ACTR2, VAMP3, LYZ, NABP1, LY96, TMEM109, MTHFD2, CALM1, IGFLR1, LILRB1, MOB1A, CALHM6, CD58, TUBB, CTSS, AOAH, SCIN, RGS2, DUSP2, CD55, CYTH4, PYCARD, PLAC8, NPC2, HK1, SAMSN1, STOM, CCRL2, PILRA, CD74, TAGAP, MSN, PPARD, PARVG, CXCR4, PLAUR, SELL, CPM, CD163, GPRIN3, SKAP2, RBM3, VAMP8, CMTM7, SASH3, MAP2K3, RB1, ETV3, SCPEP1, HCST, LST1, GPR183, BCL2A1, STAT6, IL10RA, HLA-DMA, FCGR3A, ALOX5, C5AR1, PSTPIP2, PFKFB3, LTBR, THBD, CYRIB, MAFB, NUP98, SLC16A3, ZC3H12A, HLA-DOA, CTSC, ANKRD22, TAPBP, RIN3, CCR1, SAMHD1, SEC14L1, H3-3A, MAPKAPK3, MANBA, CD4, NUDT16, PAPOLG, JAK3, OSM, IL18, RHOH, SLC7A5, PLEK, RCSD1, MAGT1, SP100, HSD17B11, NCKAP1L, MS4A6A, SLC11A1, TCIRG1, IFITM2, TNFRSF1B, AKAP13, TMEM176B, FCGR2A, TREM1, CORO1A, HCK, C1QA, LYN, CMTM6, SERPINA1, MAN2B1, PLIN2, RNASE6, F13A1, LRRC25, ABHD16A, ROCK1, TNFSF13, HLA-DPB1, EIF3L, SLC25A3, HLA-E, NFKBIZ, FLII, ICAM1, KLF4, PTPN1, SCIMP, ABL2, CPVL, RNF130, REL, NINJ1, NCF4, RASGEF1B, LPXN, SLC31A2, MSR1, HLA-DMB, GPSM3, CD300C, PLTP, RAB20, STING1, TYMP, HMOX1, SYAP1, IL1B, MGST2, ADA2, DENND3, EMB, C1QB, SIGLEC9, ARPC1B, CD300A, NCOA4, THEMIS2, CMKLR1, RNF144B, MPP1, EIF2S3, RPS4X, LAIR1, RPL22, FCGBP, HACD4, SPINT2, CD164, CD14, ARHGAP9, CSGALNACT1, EIF4B, IFI30, PIK3AP1, STX11, TM9SF2, MS4A7, LRRFIP1
Column: oncotarget-10-3129-s003.doc-8-1
Caption: treated IDH-MUT GBM were highly enriched for microglia and/or macrophage genes (Figure 6D and **Supplementary Table 4**)

Genes (25): ST6GAL1, TRA2A, ODF2L, SON, LRTOMT, ARGLU1, NFIA, DDX17, JUN, ASTN2, SHTN1, SPC25, HNRNPH1, CKB, OPHN1, TMEM212, GOSR1, SHISA9, MAGED2, LDHB, L2HGDH, ABCC9, MAGED1, GLIPR1L2, ORC4
Column: oncotarget-10-3129-s003.doc-9-2000-2018_QIAGEN_All_rights_reserved; oncotarget-10-3129-s003.doc-9-1
Caption: treated IDH-MUT GBM were highly enriched for microglia and/or macrophage genes (Figure 6D and **Supplementary Table 4**)

Genes (28): SHISA9, SON, ARGLU1, HNRNPH1, JUN, CHD7, SHTN1, YES1, SOX9, MAML2, NOL4L, DCLK2, JAM3, TANC1, ITM2C, SRSF6, GPM6A, TOR1AIP2, CKB, ARHGAP12, MTPAP, TRA2A, PCDH11X, JAG1, ABCC9, OPHN1, TNRC6B, PTK2
Column: oncotarget-10-3129-s003.doc-10-2000-2018_QIAGEN_All_rights_reserved; oncotarget-10-3129-s003.doc-10-1
Caption: treated IDH-MUT GBM were highly enriched for microglia and/or macrophage genes (Figure 6D and **Supplementary Table 4**)

Paper: PMC6517100
